Paper: PMC11062573
Gene lists read by software from the paper's tables and supplementary files (Rummagene). Names were converted to human gene symbols, whatever the organism studied; row order is not kept.

Column: sciadv.adj8042.nxml-Table_4-Targets
Genes (20): WNT5A SERPINE1 TGFB1 CCN2 MYH1 MYOD1 IL6 LIF FN1 MSTN ANKRD33B SMAD7 ADAMTS8 TIMP1 SMAD3 SETDB1 MMP14 BMPR2 THBS1 SKIL

Column: sciadv.adj8042_sm.pdf-14-Genes
Genes (60): LAMP5 APOBEC3C JUNB SNAI2 KCNT2 GAL KRT17 ERBB4 CADM2 CYP26C1 SPSB1 CPEB1 PCSK6 FZD5 UBASH3B CBFA2T3 ARHGDIB CRACDL MX1 CDH6 RASL10A PDK4 IRF1 NGF SYTL1 TAGLN2 TINAGL1 ST6GALNAC2 ADAMTS5 MSTN RAB11FIP4 NDRG1 PCDH18 FBLN1 HMOX1 C1QL3 SH2D4A BBC3 MYL10 SFRP2 LEFTY2 ZNF488 BMP8A BMP5 GRIK3 BMP3 CAMK2B FAS EFNA5 PMAIP1 KCNH3 COMP ROBO2 CDK5R2 LIF MYL7 CYSLTR1 H4C4 HSD11B2 SUMO4

Column: sciadv.adj8042_sm.pdf-14-Genes_1
Genes (60): KY HES5 BNC1 FGFBP3 PTPRN DRD2 IRS4 KDR LEFTY1 CXCR2 CDH22 BIK CACNG7 CPT1A UGT3A1 FLRT3 KCNK3 FOSL1 RGS10 APCDD1L BMP6 UGT8 INSC ISG15 WNK4 SLC6A15 LRRN3 VDR SPHK1 DSCAML1 LPAR4 SLC7A8 MDGA1 NPR1 FREM2 MKI67 SLC15A3 RRAD ACAP1 INHBA GPR26 FZD1 PHLDA2 SPOCD1 MMP24 HHIPL2 LRP2 MAPRE2 IL11 TFAP2C FZD3 SRGAP2 PODN CAV1 ASPH ADAMTSL2 MADCAM1 ZNF385B CRLF1 ATF3

Column: sciadv.adj8042_sm.pdf-14-Genes_2
Genes (54): ABCA7 EDN3 MAPK10 ADAMTS3 SFRP1 RCSD1 GPR183 MMRN1 SLC6A3 TAS2R3 CGB5 KCNG3 LRRIQ1 BCHE RASD1 NPPB PLXDC1 BHLHE40 PTPRZ1 EPHA4 ABHD1 MAB21L2 TAS2R50 CAPG PREX2 SPATA22 HES6 ROBO1 GATA3 TTF1 ZNF493 CYGB TRAPPC11 MT2A SAC3D1 NUPR1 CD34 DUSP2 CBR1 TMEM168 DUSP15 SCN3A IL15 E2F2 FAT4 HAPLN1 TAS2R31 ANK1 TENM1 FAM228B CHRNA9 OSGIN1 LTBP4 PRTG

Column: sciadv.adj8042_sm.pdf-15-Unnamed_2; sciadv.adj8042_sm.pdf-16-Unnamed_2
Genes (45): TAC1 C1QL3 ACTN3 TRIML2 CDKN2B EBI3 FOSL1 ANKRD1 MX1 GPR87 FSTL3 MYL10 CGB5 NLRC5 RAMP1 SLCO2B1 CYGB BNC1 GPR26 ARHGDIB CLDN4 PROKR2 CHRNA9 PTHLH CLCA2 HMOX1 HSPA12A CAV2 SRPX2 GPR183 PARP14 F2RL1 MSTN C6orf15 LTBP2 NPFFR2 C1QL1 CPA4 COMP WNK4 QPCT RRAD S100A11 DUSP5 IL6ST

Column: sciadv.adj8042_sm.pdf-17-Genes
Genes (59): PAK3 PRSS23 PARM1 GPR137C TMEM87B OR2H2 CD109 NTM THBS1 TENM2 SMTNL1 ACSL1 DPY19L3 PCDHA4 PLCD4 KSR2 IGSF22 ARHGAP26 TMEM182 GRIK3 APCDD1L CHDH MAMDC2 BMPR2 TMEM109 UGGT2 FRMPD1 CACNA1E NT5E ZFYVE27 FSD1L DKK2 TENM3 IGFBP3 SLC8A1 RAMP2 GRPR PRIMA1 KRT80 IGSF3 SLC37A3 POLR3D FGF13 SETDB1 ARNT2 SPTLC3 ZNF107 GAL3ST4 PTGFRN CRACD NRP2 CAMK4 SEZ6 RIMS1 ATP8B2 TMED7 TAL2 LIMA1 AKR1C3

Column: sciadv.adj8042_sm.pdf-17-Genes_1
Genes (59): NFIA GPLD1 LRFN2 HMCN1 CARNS1 RNF220 SCN11A KY HAS2 RRAD FLT1 KCNK3 NEK10 THBD CLDN1 ROR1 ITGA4 HMOX1 GARIN1B HOXA1 GARNL3 DOK3 MKI67 DSCAML1 KDR LRRN3 CXCL1 GPC6 SLC39A11 DOC2B THEMIS2 WNT8A CHRM3 CNTNAP3 CDH6 SUSD5 ST8SIA2 ENPP6 PRDM8 MPZL2 MMP25 MXRA8 ITGB6 RAG1 GAS2L1 LRP8 SLC27A1 CACNG4 ABCC9 ARSJ BRCA2 ARSB OLFML1 SPTBN5 SLC4A8 VCAN DCX PAPPA CNTN2

Column: sciadv.adj8042_sm.pdf-17-Genes_2
Genes (54): PER3 SCN2A DNAJC22 FREM1 DPY19L2 KCNG3 PCDH18 SLC6A3 GJC1 CLDN22 SCN4B SCN7A CBR1 GSDMA DNAJA4 SPIB COL22A1 PRKCQ CLCA2 SMARCAD1 LRFN5 GRK4 OAF RPS6KL1 UBE2Q2 FAXC HPDL TMED8 H3C13 C1QL3 MAST1 NAALADL2 ISM1 APLNR MAN1A1 TLL2 TSPAN11 LAMA2 GRIN2A LAMA1 CCL4 ADAM33 CDH4 PCDH17 CNTN5 CLGN FAT3 DESI2 LRRC2 KIAA1549L RPL13 YTHDC2 PODN LRRC37A
